Paper: PMC13781402
Source: Rummagene, which extracts columns of genes from supplementary tables. Genes are given as human symbols even where the study used another organism, and not in the table's order.

Column: v1.xml-Table_2-Molecular_Alteration
Genes (15): APC ATM ATRX CDK4 CDKN2A CHEK2 CTNNB1 DNMT3A MEN1 MSH6 NF1 PRKAR1A PTEN RB1 TP53
